Gene lists read by software from the paper's tables and supplementary files (Rummagene). Names were converted to human gene symbols, whatever the organism studied; row order is not kept.

Genes (7): FGF10 FGF7 FGF1 FGF8 FGF9 FGF2 NGF
Column: main.nxml-Table_1-Name

Paper: PMC12198047
